Paper: PMC12269289
Source: Rummagene, which extracts columns of genes from supplementary tables. Genes are given as human symbols even where the study used another organism, and not in the table's order.

Column: 12915_2025_2300_MOESM1_ESM.xlsx-Additional_file_1_Table_S6-Unnamed_8
Genes (479): ALX1, ALX3, ALX4, AR, ARX, ASCL1, ATF1, ATF2, ATF3, ATF6, ATF6B, ATOH1, BACH1, BACH2, BARHL2, BARX1, BARX2, BATF3, BCL11A, BCL11B, BCL6, BHLHE22, BMAL1, BSX, CDX2, CDX4, CEBPA, CEBPB, CEBPD, CEBPG, CREB1, CREB3, CREB3L1, CREB3L4, CRX, CTCF, DLX2, DLX3, DLX4, DLX5, DLX6, DMRT1, DMRTA2, DPRX, DUX4, DUXA, E2F3, E2F6, E2F7, E2F8, EHF, ELF1, ELF2, ELF3, ELF4, ELF5, ELK1, ELK4, EN1, EN2, EOMES, ERG, ESR1, ESX1, ETS1, ETS2, ETV1, ETV2, ETV3, ETV4, ETV5, ETV7, FEV, FEZF1, FIGLA, FLI1, FLII, FOSL1, FOXA1, FOXA2, FOXA3, FOXB1, FOXC1, FOXC2, FOXD2, FOXD3, FOXE1, FOXG1, FOXH1, FOXI1, FOXJ2, FOXJ3, FOXK1, FOXM1, FOXO1, FOXP1, FOXP2, FOXR1, GATA2, GATA3, GATA4, GATA6, GFI1, GFI1B, GLI4, GRHL2, GSC2, HAND2, HDX, HESX1, HINFP, HMBOX1, HMX1, HMX2, HNF1A, HNF1B, HNF4A, HNF4G, HOXA13, HOXA5, HOXA7, HOXA9, HOXB13, HOXB5, HOXB7, HOXB8, HOXC10, HOXC13, HOXC8, HOXD13, HOXD4, HOXD8, HSF1, HSF2, INSM1, IRF1, IRF3, IRF4, IRF5, IRF7, IRF8, IRF9, IRX5, ISL1, ISL2, JUN, JUND, KLF1, KLF12, KLF13, KLF16, KLF2, LBX2, LCORL, LHX1, LHX4, LHX9, LIN28B, MAF, MAFF, MAFK, MAX, MAZ, MEF2A, MEF2D, MEIS1, MEIS2, MEOX1, MEOX2, MESP1, MESP2, MITF, MIXL1, MLX, MSC, MSX1, MSX2, MXI1, MYBL1, MYF5, MYF6, MYNN, MYOD1, MZF1, NANOG, NEUROD1, NEUROG2, NFATC1, NFATC3, NFE2, NFKB1, NHLH1, NKX2-3, NKX2-5, NKX2-8, NKX3-2, NKX6-1, NKX6-2, NOTO, NR1H4, NR1I3, NR2C2, NR2E1, NR2E3, NR3C2, NR6A1, OLIG3, OSER1, OSR2, OTX1, OTX2, PATZ1, PAX1, PAX3, PAX5, PAX7, PAX9, PBX2, PGR, PHOX2B, PITX1, PITX2, PITX3, PKNOX1, PKNOX2, PLAG1, POU2F2, POU2F3, POU3F1, POU3F2, POU3F3, POU3F4, POU4F1, POU4F2, POU4F3, POU5F1, POU5F1B, POU6F1, PPARD, PPARG, PRDM1, PRDM4, PRDM6, PRDM9, PROP1, PROX1, PRRX2, RARA, RARB, RARG, RBAK, RBPJ, RELA, REST, RFX1, RFX2, RFX5, RHOXF1, RHOXF2, RORB, RORC, RUNX2, RUNX3, RXRA, RXRB, RXRG, SIX2, SIX5, SMAD2, SNAI1, SOX10, SOX12, SOX14, SOX15, SOX18, SOX2, SOX3, SOX6, SOX8, SOX9, SP1, SP2, SP4, SPI1, SPIB, SPIC, SREBF1, SREBF2, SRF, SRY, STAT1, STAT2, STAT3, STAT6, TBX1, TBX15, TBX18, TBX19, TBX20, TBX21, TBX3, TBX6, TCF21, TCF4, TCF7L2, TEAD1, TEAD2, TEAD3, TEAD4, TFAP2A, TFAP2C, TFAP4, TFDP1, TFE3, TFEB, TFEC, TGIF1, TGIF2, TGIF2LX, TGIF2LY, THRA, THRB, TP53, TP63, TWIST1, USF1, USF2, VAX2, VENTX, VSX1, VSX2, WT1, XBP1, YY1, ZBTB12, ZBTB18, ZBTB26, ZBTB33, ZBTB42, ZBTB49, ZBTB7A, ZBTB7B, ZEB1, ZFP1, ZFP14, ZFP42, ZFP64, ZFP69, ZFP69B, ZFP82, ZFP90, ZIM3, ZKSCAN5, ZKSCAN7, ZNF10, ZNF100, ZNF132, ZNF133, ZNF135, ZNF136, ZNF140, ZNF143, ZNF157, ZNF16, ZNF175, ZNF182, ZNF184, ZNF19, ZNF197, ZNF200, ZNF213, ZNF214, ZNF22, ZNF224, ZNF25, ZNF250, ZNF254, ZNF257, ZNF26, ZNF260, ZNF263, ZNF264, ZNF266, ZNF274, ZNF281, ZNF285, ZNF296, ZNF300, ZNF317, ZNF324, ZNF329, ZNF331, ZNF334, ZNF33B, ZNF341, ZNF343, ZNF345, ZNF35, ZNF350, ZNF354A, ZNF37A, ZNF384, ZNF394, ZNF396, ZNF398, ZNF415, ZNF416, ZNF418, ZNF419, ZNF436, ZNF44, ZNF440, ZNF441, ZNF444, ZNF449, ZNF45, ZNF454, ZNF460, ZNF467, ZNF468, ZNF480, ZNF485, ZNF492, ZNF513, ZNF519, ZNF528, ZNF530, ZNF534, ZNF554, ZNF558, ZNF562, ZNF569, ZNF573, ZNF582, ZNF585A, ZNF586, ZNF597, ZNF614, ZNF615, ZNF620, ZNF652, ZNF653, ZNF667, ZNF675, ZNF680, ZNF684, ZNF69, ZNF691, ZNF692, ZNF695, ZNF701, ZNF705G, ZNF71, ZNF711, ZNF713, ZNF736, ZNF740, ZNF75A, ZNF75D, ZNF76, ZNF764, ZNF765, ZNF771, ZNF777, ZNF778, ZNF780A, ZNF783, ZNF787, ZNF79, ZNF805, ZNF816, ZNF875, ZNF879, ZNF891, ZSCAN1, ZSCAN16, ZSCAN23, ZSCAN4, ZSCAN5A
